Paper: PMC5618627
Source: Rummagene, which extracts columns of genes from supplementary tables. Genes are given as human symbols even where the study used another organism, and not in the table's order.

Column: ijms-18-01978.nxml--Important_Members
Genes (11): DNAJA3, HSP90AA1, HSPA1A, HSPA1B, HSPA5, HSPA8, HSPA9, HSPB1, HSPD1, HSPE1, HYOU1
